Paper: PMC3849704
Source: Rummagene, which extracts columns of genes from supplementary tables. Genes are given as human symbols even where the study used another organism, and not in the table's order.

Column: v1.xml-Table_III-Symbol
Genes (10): MYBPC2, TNNT3, MYL11, MYL1, TNNI2, TNNI1, TNNC2, TNNC1, MYBPC1, MYL2
